Source: Rummagene, which extracts columns of genes from supplementary tables. Genes are given as human symbols even where the study used another organism, and not in the table's order.

Genes (1527): AATF, ABCB7, ABCE1, ABCF1, ABCF2, ABHD12, ABITRAM, ACAD9, ACADL, ACADM, ACADS, ACAN, ACLY, ACO1, ACO2, ACOT9, ACOX1, ACSL3, ACTG1, ACTL6A, ACTN1, ACTN3, ACTN4, ACTR3, ACTR5, ACTR8, ADD1, ADD3, ADGRV1, ADNP, ADNP2, AEBP2, AEN, AFG2A, AFG3L2, AGAP1, AHCTF1, AHCYL2, AHDC1, AHNAK2, AIM2, AIMP1, AK4, ALDH2, ALDH6A1, ALDOA, ALG13, AMMECR1, AMN, AMT, ANAPC1, ANKHD1, ANKZF1, ANLN, ANP32B, ANP32E, ANXA1, ANXA11, ANXA2, ANXA6, ANXA7, AP1B1, AP2A1, AP2A2, AP2M1, APEX1, API5, ARCN1, ARF5, ARFGEF1, ARGLU1, ARHGDIA, ARHGDIB, ARHGEF1, ARHGEF12, ARID4A, ARID4B, ARID5B, ARMCX2, ARPC1B, ARPC3, ARPC4, ARPP19, ATAD2B, ATF1, ATF2, ATIC, ATOX1, ATP13A1, ATP1A1, ATP1B1, ATP2A2, ATP5F1A, ATP5F1B, ATP5F1C, ATP5ME, ATP5MF, ATP5PB, ATP5PO, ATP6V0A1, ATP6V1A, ATRX, ATXN2, ATXN2L, BACH2, BAG3, BAG6, BATF, BAZ2A, BCL11B, BCL6, BCLAF1, BIN1, BLVRB, BMS1, BOLA1, BOP1, BPTF, BRD1, BRD3, BRD7, BRIX1, BRPF3, BSG, BTF3, BTF3L4, BTRC, BYSL, BZW1, BZW2, C2CD5, CABIN1, CACTIN, CADM1, CALD1, CALM1, CALR, CANX, CAPG, CAPN5, CAPRIN1, CAPRIN2, CAPZB, CARS1, CASP8, CAVIN2, CBX1, CBX3, CBX5, CCDC12, CCDC124, CCDC137, CCDC43, CCDC47, CCDC50, CCDC59, CCDC9, CCL11, CCL2, CCL3, CCL4, CCL5, CCL8, CCNA2, CCNL1, CCR1, CCR2, CCR3, CCR4, CCR5, CCR6, CCR7, CCR8, CCT2, CCT3, CCT4, CCT5, CCT6A, CD14, CD247, CD28, CD2BP2, CD3D, CD3E, CD3G, CD4, CD40LG, CD8A, CDC42EP4, CDC6, CDCA2, CDK11B, CDK12, CDV3, CEBPB, CEBPZ, CELF5, CENATAC, CENPE, CENPF, CEP152, CEP192, CFDP1, CFL1, CGGBP1, CHAMP1, CHCHD3, CHD4, CHD7, CHD8, CHERP, CHGA, CHMP4B, CHORDC1, CHTOP, CISD1, CISD2, CKAP4, CKAP5, CLASP1, CLASP2, CLIC1, CLPX, CLTB, CLTC, CMAS, CMSS1, CNBP, CNDP2, CNN1, CNN3, CNOT2, CNOT3, COBL, COP1, COPA, COPS2, CORO1B, COX4I1, COX6B1, COXFA4, CPT2, CREB1, CREBRF, CRIP2, CRYAB, CS, CSDE1, CSE1L, CSF2, CSNK1A1, CSNK1E, CSNK2A1, CSNK2A2, CSNK2B, CSRP1, CSRP2, CSTB, CTCF, CTLA4, CTNNA1, CTNNB1, CTNNBL1, CTNND1, CTR9, CTSD, CTSK, CTTN, CUL4B, CWF19L2, CXCL10, CXCR1, CXCR2, CXCR3, CXCR4, CXXC5, CYB5B, CYB5R3, CYC1, CYCS, CYTH2, DAP3, DARS1, DCAF13, DCAF7, DCAKD, DDB1, DECR1, DEK, DERL2, DES, DFFB, DHCR24, DIDO1, DIMT1, DIS3L2, DLD, DLG1, DNAJA1, DNAJB1, DNAJB12, DNAJC1, DNAJC13, DNAJC2, DNAJC8, DNAJC9, DNM2, DNMT1, DNMT3A, DNMT3L, DNTTIP2, DOCK7, DPF2, DPYSL2, DRG1, DRG2, DSP, DST, DTD1, DUS3L, DUSP11, DUT, DYNC1H1, DYNC1I2, DYNC1LI2, EBNA1BP2, ECHS1, ECI1, EDC4, EDF1, EED, EEF1A1, EEF1A2, EEF1B2, EEF1D, EEF1G, EEF2, EFHD2, EHD1, EHMT2, EIF1, EIF1AD, EIF1AX, EIF2A, EIF2B3, EIF2D, EIF2S1, EIF2S2, EIF3A, EIF3C, EIF3D, EIF3H, EIF3I, EIF3L, EIF4E2, EIF4ENIF1, EIF4G2, EIF4G3, EIF5, EIF5A, EIF5A2, EIF5B, ELAC2, ELOA, ELOC, ELP1, ELP2, EMC1, EMD, EMG1, EMSY, ENOX1, ENY2, EOMES, EP400, EPB41L2, EPHB3, EPRS1, EPS15L1, ERCC2, ERGIC1, ERI1, ERMP1, ERP29, ESCO2, ESF1, ESYT1, ETFA, ETFB, ETS1, EXD2, EZH2, EZR, FABP5, FADD, FADS2, FAM120A, FAM120C, FAM133B, FAM193A, FAM32A, FAM50A, FARSB, FASN, FASTKD2, FASTKD4, FBL, FBLL1, FBN1, FBXO11, FBXW11, FECH, FHL1, FKBP15, FKBP1A, FKBP2, FKBP3, FLNA, FLNB, FLNC, FLOT2, FN1, FNDC3B, FOXK1, FOXO1, FOXO3, FOXP3, FOXP4, FTSJ3, FUBP3, FYN, FYTTD1, GALNT1, GANAB, GAPDH, GAR1, GAS2, GATA3, GATAD2A, GATAD2B, GATM, GCLM, GCN1, GDI2, GEMIN4, GFI1, GFM1, GIGYF1, GIGYF2, GLG1, GLUD1, GLYR1, GNAI2, GNE, GNL2, GNL3, GNL3L, GOLPH3L, GOT2, GPATCH4, GPBP1, GPHN, GPS1, GPX4, GRB2, GRN, GRWD1, GTF2H4, GTF2I, GTF2IRD1, GTF3C4, GTPBP1, GTPBP4, GUF1, GYS1, H1-0, H1-3, H1-4, H1-5, H2AC25, H2AX, H2BC12, H3-3B, H4C1, HABP4, HADHA, HADHB, HAPLN1, HAUS6, HCFC1, HCLS1, HDAC1, HDGF, HEATR1, HEATR6, HECA, HECTD1, HELZ, HELZ2, HES1, HEXIM1, HIBADH, HIC2, HIF1A, HINT1, HIP1, HK2, HMCES, HMGA1, HMGB1, HMGB2, HMGB3, HMGN1, HMGXB4, HMMR, HP1BP3, HSD17B10, HSD17B4, HSD17B8, HSDL2, HSP90AA1, HSP90AB1, HSP90B1, HSPA1B, HSPA5, HSPA9, HSPBP1, HSPD1, HSPE1, HSPG2, HSPH1, HUWE1, HYOU1, IBA57, IBTK, ICAM1, ICE1, ICE2, ICOS, ID2, ID3, IDH1, IDH2, IDH3A, IDO1, IFNG, IGF2R, IK, IKZF1, IL10, IL12A, IL13, IL17A, IL17F, IL18, IL18BP, IL1A, IL1B, IL2, IL23A, IL3, IL33, IL4, IL5, IL6, IL7, ILF2, IMMT, IMP3, IMP4, INO80B, INO80D, INTS10, INTS3, INTS7, INTS9, IPO5, IQGAP1, IRAG1, IRAK1, IRAK4, IREB2, IRF4, IRF7, IRF8, ISG15, ISG20L2, ITGB1, ITGB2, JADE1, JAK3, JPT1, JUNB, JUP, KANSL1, KANSL3, KARS1, KEAP1, KIAA1217, KIF14, KIF1B, KIF1C, KIF20B, KIF5C, KLF2, KLF4, KLF5, KLF8, KNOP1, KNSTRN, KPNA2, KPNB1, KRI1, KRT76, KRT8, KTN1, L1TD1, LAMA2, LAMC1, LAMP1, LARP1, LARP1B, LAS1L, LASP1, LAT, LBP, LBR, LCK, LCP1, LCP2, LDB3, LDHA, LDHB, LEF1, LENG8, LGALS1, LGALS9, LIMA1, LIN7C, LLPH, LMAN2, LMF2, LMNA, LMNB1, LMNB2, LMO7, LONP1, LRP1, LRPPRC, LRRC47, LRRC59, LRRFIP1, LRWD1, LSG1, LSM14A, LSM14B, LSM8, LTV1, LUZP1, LY96, LYAR, MACF1, MACO1, MACROH2A1, MACROH2A2, MAD1L1, MAFB, MAGED1, MAGEE1, MAK16, MANF, MAP1B, MAP2K6, MAP3K20, MAP3K7, MAP4, MAP4K4, MAP4K5, MAPRE1, MARCKS, MARF1, MARS2, MAT1A, MAT2A, MATN1, MAU2, MCAM, MCAT, MCM3, MCM7, MCRIP2, MDH2, MDN1, MECP2, MED14, MED17, MED31, MED6, MEN1, MEPCE, METAP1, METAP2, MFGE8, MGA, MIDEAS, MIF, MITF, MKI67, MKRN2, MLEC, MMGT1, MOCS3, MOGS, MORC3, MOV10, MPG, MPHOSPH8, MRPL1, MRPL10, MRPL11, MRPL12, MRPL13, MRPL15, MRPL21, MRPL22, MRPL23, MRPL32, MRPL37, MRPL41, MRPL45, MRPL48, MRPL50, MRPL53, MRPL57, MRPL9, MRPS10, MRPS11, MRPS15, MRPS16, MRPS17, MRPS18C, MRPS2, MRPS23, MRPS25, MRPS27, MRPS30, MRPS31, MRPS7, MRPS9, MRRF, MRTO4, MSH2, MSH6, MSN, MSR1, MT-CO2, MTA1, MTBP, MTDH, MTHFD1L, MTHFD2, MTIF2, MTPAP, MYADM, MYB, MYBBP1A, MYBPC3, MYC, MYCN, MYD88, MYH10, MYH6, MYH9, MYL12B, MYL4, MYL6, MYLK, MYO18A, MYO5A, MYOF, MYOM1, N4BP2, NAA15, NAA50, NACA, NAP1L1, NAP1L4, NASP, NAT10, NCBP3, NCEH1, NCKAP1, NCLN, NCOA5, NCOR2, NDC1, NDC80, NDRG2, NDRG4, NDUFA12, NDUFA6, NDUFA7, NDUFA9, NDUFS1, NDUFS3, NDUFV3, NEDD4, NEIL3, NEMF, NES, NFATC1, NFATC2, NFATC3, NFIB, NFRKB, NFX1, NFXL1, NGDN, NGRN, NHP2, NIFK, NIP7, NIPBL, NKAP, NKRF, NLRP2, NMD3, NME1, NMT1, NNT, NOA1, NOC2L, NOC3L, NOL10, NOL11, NOL6, NOL7, NOLC1, NOM1, NOMO1, NOP14, NOP16, NOP2, NOP53, NOP56, NOP58, NOP9, NOSIP, NOTCH1, NPM1, NPM3, NR0B2, NR1I4, NR4A1, NSA2, NSD1, NSFL1C, NSUN4, NSUN5, NT5DC2, NTNG2, NTPCR, NUCB1, NUCKS1, NUDC, NUDT16L1, NUFIP2, NUMA1, NUP153, NUP155, NUP160, NUP205, NUP210, NUP42, NUP50, NUP54, NUP85, NUP88, NUP93, NUP98, NUSAP1, NVL, OAS3, OBSCN, OBSL1, OCIAD1, ODF2, OGDH, OLA1, ORC1, ORC2, ORC3, OTUD4, OXCT1, P4HB, PA2G4, PACSIN2, PAFAH1B1, PAK1IP1, PAN2, PARG, PARK7, PARP1, PARP12, PATZ1, PBRM1, PCED1B, PCGF1, PCGF2, PCID2, PCNP, PDAP1, PDCD1, PDCD11, PDCD6, PDCD6IP, PDHA1, PDIA3, PDIA4, PDIA6, PDK3, PDLIM3, PDLIM5, PDS5B, PDXDC1, PEBP1, PECAM1, PEG10, PELP1, PES1, PFKM, PFKP, PGK1, PGRMC2, PHAX, PHB1, PHB2, PHF20, PHF3, PHGDH, PHIP, PHLDB1, PICALM, PIGQ, PIGS, PIK3R1, PINX1, PITPNA, PITRM1, PKM, PKP1, PKP2, PLCB3, PLCG1, PLEC, PLEK, PLEKHA7, PLRG1, PNISR, PNKP, POGLUT1, POGZ, POLL, POLR1A, POLR1C, POLR1E, POLR1F, POLR2E, POLR2J, POLR3H, POLRMT, POU5F1, PPAN, PPARG, PPFIBP1, PPHLN1, PPIA, PPIB, PPIC, PPID, PPIF, PPP1CA, PPP1R10, PPP1R12A, PPP1R9B, PPP2R1B, PPWD1, PQBP1, PRC1, PRCC, PRDM1, PRDM2, PRDX1, PRDX2, PRDX4, PRDX6, PRKACA, PRKCI, PRKRIP1, PRPF19, PRR12, PRR3, PRRC2A, PRRC2B, PRRC2C, PRSS3, PSAP, PSMA5, PTCD1, PTCD2, PTCD3, PTDSS1, PTGES3, PTMS, PTPN11, PTPN6, PTPRC, PTRH2, PUM3, PURA, PURB, PURG, PUS7, PWP1, PWP2, PYCR2, PYGB, PYGM, PYM1, R3HCC1L, R3HDM1, R3HDM2, RAB11A, RAB14, RAB2B, RAB6A, RAC1, RACK1, RAD18, RAD21, RAE1, RAI14, RAMAC, RAN, RANBP1, RANBP10, RANBP2, RANGAP1, RAP1GAP2, RARB, RARG, RARS1, RBBP5, RBBP6, RBBP7, RBM33, RBM34, RBPMS2, RCC2, RCL1, RDX, RECQL4, RER1, REXO4, RFC2, RFC3, RIF1, RIOK3, RIPK1, RNF138, RNF213, RNF214, RNMT, RNPEP, RORC, RPA1, RPF1, RPF2, RPL10, RPL10A, RPL10L, RPL11, RPL12, RPL13, RPL14, RPL15, RPL17, RPL18, RPL18A, RPL19, RPL21, RPL22, RPL22L1, RPL23, RPL23A, RPL24, RPL26, RPL27, RPL27A, RPL28, RPL3, RPL30, RPL31, RPL32, RPL34, RPL35, RPL36, RPL36AL, RPL38, RPL4, RPL5, RPL6, RPL7, RPL7A, RPL7L1, RPL8, RPL9, RPLP2, RPN1, RPN2, RPP30, RPRD1B, RPRD2, RPS10, RPS11, RPS12, RPS13, RPS14, RPS15, RPS15A, RPS16, RPS17, RPS18, RPS19, RPS19BP1, RPS2, RPS20, RPS21, RPS23, RPS24, RPS25, RPS26, RPS27A, RPS27L, RPS28, RPS3, RPS4X, RPS5, RPS6, RPS6KA3, RPS7, RPS8, RPS9, RPSA, RPUSD4, RRBP1, RREB1, RRP1, RRP12, RRP15, RRP1B, RRP36, RRP8, RRP9, RRS1, RSF1, RSL1D1, RSRC2, RTCB, RTF1, RTN4, RTP4, RUNX1, RUVBL1, RUVBL2, RYR2, S100A11, SAMD4A, SARNP, SCAF4, SCAPER, SCFD1, SCP2, SCYL1, SDAD1, SDC4, SDE2, SDHA, SDHC, SEC22B, SEC24C, SEC31A, SEC61A1, SEC61B, SEC62, SEC63, SECISBP2, SECISBP2L, SENP3, SERPINB5, SERPINB8, SERPINH1, SET, SF3B5, SF3B6, SFI1, SFN, SGF29, SH3BGRL, SH3KBP1, SHMT2, SHOC2, SIN3A, SINHCAF, SLBP, SLC25A11, SLC25A20, SLC25A3, SLC25A4, SLC25A5, SLC27A4, SLC2A3, SLC3A2, SLC4A2, SLC75A1, SLX9, SMAD2, SMAD3, SMARCA5, SMARCD2, SMARCE1, SMC1A, SMC2, SMC3, SMC5, SMCHD1, SMG7, SMOC1, SMU1, SNCA, SNCG, SND1, SNIP1, SNTB1, SOCS1, SOCS2, SOCS3, SOD1, SORBS2, SORL1, SPAG7, SPAG9, SPATS2, SPATS2L, SPCS2, SPECC1L, SPI1, SPIC, SPP1, SPTAN1, SPTBN1, SPTLC2, SQSTM1, SRBD1, SRFBP1, SRP14, SRP68, SRPRA, SSBP1, SSR1, SSRP1, SSU72, ST13, STAP1, STAT2, STAT4, STAT5A, STAT5B, STAT6, STIP1, STMN1, STOML2, STXBP5, SUB1, SUCLG1, SUMO1, SUMO2, SUN1, SURF2, SURF6, SUZ12, SWAP70, SYNE2, SYNPO, SYNPO2, TAB1, TACO1, TADA2B, TAF15, TAF4, TAF6, TAGLN, TAGLN2, TARS1, TARS2, TASOR, TATDN2, TAX1BP1, TBK1, TBL2, TBL3, TCEA1, TCEA3, TCERG1, TCF12, TCF25, TCF3, TCF7, TCOF1, TCP1, TDRD3, TDRD7, TEAD1, TEFM, TELO2, TENT4B, TES, TET1, TET2, TEX10, TEX2, TFB1M, TFB2M, TFE3, TFIP11, TFRC, TGFB1, TGM2, THOP1, THUMPD1, TICAM2, TIMM8B, TIMM9, TIRAP, TJP1, TJP2, TKT, TLE3, TLN1, TLR1, TLR2, TLR3, TLR4, TLR5, TLR6, TLR7, TLR8, TLR9, TMA16, TMA7, TMCO1, TMED10, TMED9, TMEM209, TMEM214, TMPO, TMSB4X, TMX2, TNF, TNPO2, TNPO3, TNS1, TOGARAM1, TOLLIP, TOP1, TOP2A, TOP3B, TOR1AIP1, TPD52L2, TPM3, TPPP, TPPP3, TPR, TPRN, TPT1, TPX2, TRAF3, TRAF6, TRAP1, TRIM71, TRIP12, TRMT10A, TRMT10C, TRRAP, TRUB1, TRUB2, TSLIG3A, TSN, TSNAX, TST, TTC3, TUBA1C, TUBB, TUBB4B, TUBG1, TUT4, TUT7, TWF1, TWF2, TXLNA, TXN, TXNL1, TYK2, UBA1, UBAP2, UBAP2L, UBE2D1, UBE2I, UBE2L3, UBE2M, UBE2N, UBL4A, UBTF, UFL1, UHRF1, UMPS, UNC45B, UNK, UNKL, UQCRC1, UQCRC2, URB1, URB2, USF2, USO1, USP10, USP14, USP24, USP3, USP36, USP42, USP5, USP54, USP9X, UTP11, UTP14A, UTP14C, UTP15, UTP18, UTP20, UTP23, UTP25, UTP3, UTP4, UTP6, VAPA, VAPB, VARS1, VASP, VCL, VCP, VDAC1, VDAC2, VDAC3, VMA22, VPS11, VPS35, VPS4B, VPS52, VRK2, VWA5A, WAPL, WDR1, WDR3, WDR33, WDR36, WDR43, WDR46, WDR75, WDR83, WIZ, XAB2, XPNPEP3, XPO5, XRN2, XTBD1, YARS1, YARS2, YBX2, YEATS4, YES1, YLPM1, YME1L1, YWHAB, YWHAE, YWHAG, YWHAH, YWHAQ, ZAP70, ZBTB11, ZBTB2, ZBTB7A, ZC3H10, ZC3H11A, ZC3H15, ZC3H18, ZC3H4, ZC3H7A, ZC3H7B, ZC3H8, ZC3HAV1, ZCCHC17, ZCCHC24, ZCCHC3, ZCCHC9, ZDBF2, ZFC3H1, ZFR, ZHX2, ZKSCAN1, ZMYM4, ZMYND8, ZNF296, ZNFX1, ZNHIT6, ZSWIM1, ZSWIM8
Column: 41467_2022_29754_MOESM6_ESM.xlsx-Figure_1-Fig_1c

Genes (1398): AATF, ABCB7, ABCE1, ABCF1, ABCF2, ABHD12, ABITRAM, ACAD9, ACADL, ACADM, ACADS, ACAN, ACLY, ACO1, ACO2, ACOT9, ACOX1, ACSL3, ACTG1, ACTL6A, ACTN1, ACTN3, ACTN4, ACTR3, ACTR5, ACTR8, ADD1, ADD3, ADGRV1, ADNP, ADNP2, AEBP2, AEN, AFG2A, AFG3L2, AGAP1, AHCTF1, AHCYL2, AHDC1, AHNAK2, AIM2, AIMP1, AK4, ALDH2, ALDH6A1, ALDOA, ALG13, AMMECR1, AMN, AMT, ANAPC1, ANKHD1, ANKZF1, ANLN, ANP32B, ANP32E, ANXA1, ANXA11, ANXA2, ANXA6, ANXA7, AP1B1, AP2A1, AP2A2, AP2M1, APEX1, API5, ARCN1, ARF5, ARFGEF1, ARGLU1, ARHGDIA, ARHGDIB, ARHGEF1, ARHGEF12, ARID4A, ARID4B, ARID5B, ARMCX2, ARPC1B, ARPC3, ARPC4, ARPP19, ATAD2B, ATF1, ATF2, ATIC, ATOX1, ATP13A1, ATP1A1, ATP1B1, ATP2A2, ATP5F1A, ATP5F1B, ATP5F1C, ATP5ME, ATP5MF, ATP5PB, ATP5PO, ATP6V0A1, ATP6V1A, ATRX, ATXN2, ATXN2L, BAG3, BAG6, BAZ2A, BCLAF1, BIN1, BLVRB, BMS1, BOLA1, BOP1, BPTF, BRD1, BRD2, BRD3, BRD7, BRD9, BRIX1, BRPF3, BSG, BTF3, BTF3L4, BTRC, BYSL, BZW1, BZW2, C2CD5, CABIN1, CACTIN, CADM1, CALD1, CALM1, CALR, CANX, CAPG, CAPN5, CAPRIN1, CAPRIN2, CAPZB, CARS1, CAVIN2, CBX1, CBX3, CBX5, CCDC12, CCDC124, CCDC137, CCDC43, CCDC47, CCDC50, CCDC59, CCDC9, CCNA2, CCNL1, CCT2, CCT3, CCT4, CCT5, CCT6A, CD2BP2, CDC42EP4, CDC6, CDCA2, CDK11B, CDK12, CDV3, CEBPZ, CELF5, CENATAC, CENPE, CENPF, CEP152, CEP192, CFDP1, CFL1, CGGBP1, CHAMP1, CHCHD3, CHD4, CHD7, CHD8, CHERP, CHGA, CHMP4B, CHORDC1, CHTOP, CISD1, CISD2, CKAP4, CKAP5, CLASP1, CLASP2, CLIC1, CLPX, CLTB, CLTC, CMAS, CMSS1, CNBP, CNDP2, CNN1, CNN3, CNOT2, CNOT3, COBL, COP1, COPA, COPS2, CORO1B, COX4I1, COX6B1, COXFA4, CPT2, CREB1, CREBRF, CRIP2, CRYAB, CS, CSDE1, CSE1L, CSNK1A1, CSNK1E, CSNK2A1, CSNK2A2, CSNK2B, CSRP1, CSRP2, CSTB, CTCF, CTNNA1, CTNNB1, CTNNBL1, CTNND1, CTR9, CTSD, CTTN, CUL4B, CWF19L2, CXXC5, CYB5B, CYB5R3, CYC1, CYCS, CYTH2, DAP3, DARS1, DCAF13, DCAF7, DCAKD, DDB1, DECR1, DEK, DENR, DERL2, DES, DFFB, DHCR24, DIDO1, DIMT1, DIS3L2, DLD, DLG1, DMAC2, DNAJA1, DNAJB1, DNAJB12, DNAJC1, DNAJC13, DNAJC2, DNAJC8, DNAJC9, DNM2, DNMT1, DNMT3A, DNMT3L, DNTTIP2, DOCK7, DPF2, DPYSL2, DRG1, DRG2, DSP, DST, DTD1, DUS3L, DUSP11, DUT, DYNC1H1, DYNC1I2, DYNC1LI2, EBNA1BP2, ECHS1, ECI1, EDC4, EDF1, EED, EEF1A1, EEF1A2, EEF1B2, EEF1D, EEF1G, EEF2, EFHD2, EHD1, EHMT2, EIF1, EIF1AD, EIF1AX, EIF2A, EIF2B3, EIF2D, EIF2S1, EIF2S2, EIF3A, EIF3C, EIF3D, EIF3H, EIF3I, EIF3L, EIF4E2, EIF4ENIF1, EIF4G2, EIF4G3, EIF5, EIF5A, EIF5A2, EIF5B, ELAC2, ELOA, ELOC, ELP1, ELP2, EMC1, EMD, EMG1, EMSY, ENO1, ENOX1, ENY2, EP400, EPB41L2, EPHB3, EPRS1, EPS15L1, ERCC2, ERGIC1, ERI1, ERMP1, ERP29, ESCO2, ESF1, ESYT1, ETFA, ETFB, EXD2, EZH2, EZR, FABP5, FADS2, FAM120A, FAM120C, FAM133B, FAM193A, FAM32A, FAM50A, FARSB, FASN, FASTKD2, FASTKD4, FBL, FBLL1, FBN1, FBXO11, FBXW11, FECH, FHL1, FKBP15, FKBP1A, FKBP2, FKBP3, FLNA, FLNB, FLNC, FLOT2, FN1, FNDC3B, FOXK1, FOXP4, FTSJ3, FUBP3, FYTTD1, GALNT1, GANAB, GAPDH, GAR1, GAS2, GATAD2A, GATAD2B, GATM, GCLM, GCN1, GDI2, GEMIN4, GFM1, GIGYF1, GIGYF2, GLG1, GLUD1, GLYR1, GNAI2, GNE, GNL2, GNL3, GNL3L, GOLPH3L, GOT2, GPATCH4, GPBP1, GPHN, GPS1, GPX4, GRB2, GRN, GRWD1, GTF2H4, GTF2I, GTF2IRD1, GTF3C4, GTPBP1, GTPBP4, GUF1, GYS1, H1-0, H1-3, H1-4, H1-5, H2AC25, H2AX, H2BC12, H3-3B, H4C1, HABP4, HADHA, HADHB, HAPLN1, HAUS6, HCFC1, HCLS1, HDAC1, HDGF, HEATR1, HEATR6, HECA, HECTD1, HELZ, HELZ2, HEXIM1, HIBADH, HIC2, HIF1A, HINT1, HIP1, HK2, HMCES, HMGA1, HMGB1, HMGB2, HMGB3, HMGN1, HMGXB4, HMMR, HP1BP3, HSD17B10, HSD17B4, HSD17B8, HSDL2, HSP90AA1, HSP90AB1, HSP90B1, HSPA1B, HSPA5, HSPA9, HSPBP1, HSPD1, HSPE1, HSPG2, HSPH1, HUWE1, HYOU1, IBA57, IBTK, ICAM1, ICE1, ICE2, IDH1, IDH2, IDH3A, IDO1, IGF2R, IK, ILF2, IMMT, IMP3, IMP4, INO80B, INO80D, INTS10, INTS3, INTS7, INTS9, IPO5, IQGAP1, IRAG1, IREB2, ISG15, ISG20L2, ITGB1, ITGB2, JADE1, JPT1, JUNB, JUP, KANSL1, KANSL3, KARS1, KAT7, KEAP1, KIAA1217, KIF14, KIF1B, KIF1C, KIF20B, KIF5C, KLF5, KLF8, KNOP1, KNSTRN, KPNA2, KPNB1, KRI1, KRT76, KRT8, KTN1, L1TD1, LAMA2, LAMC1, LAMP1, LARP1, LARP1B, LAS1L, LASP1, LBR, LCP1, LCP2, LDB3, LDHA, LDHB, LENG8, LGALS1, LGALS9, LIMA1, LIN7C, LLPH, LMAN2, LMF2, LMNA, LMNB1, LMNB2, LMO7, LONP1, LRP1, LRPPRC, LRRC47, LRRC59, LRRFIP1, LRWD1, LSG1, LSM14A, LSM14B, LSM8, LTV1, LUZP1, LYAR, MACF1, MACO1, MACROH2A1, MACROH2A2, MAD1L1, MAGED1, MAGEE1, MAK16, MANF, MAP1B, MAP2K6, MAP3K20, MAP4, MAP4K4, MAP4K5, MAPRE1, MARCKS, MARF1, MARS2, MAT1A, MAT2A, MATN1, MAU2, MBD3, MCAM, MCAT, MCM3, MCM7, MCRIP2, MDH2, MDN1, MECP2, MED14, MED17, MED31, MED6, MEN1, MEPCE, METAP1, METAP2, MFGE8, MGA, MIDEAS, MIF, MKI67, MKRN2, MLEC, MMGT1, MOCS3, MOGS, MORC3, MOV10, MPG, MPHOSPH8, MRPL1, MRPL10, MRPL11, MRPL12, MRPL13, MRPL15, MRPL21, MRPL22, MRPL23, MRPL32, MRPL37, MRPL41, MRPL45, MRPL48, MRPL50, MRPL53, MRPL57, MRPL9, MRPS10, MRPS11, MRPS15, MRPS16, MRPS17, MRPS18C, MRPS2, MRPS23, MRPS25, MRPS27, MRPS30, MRPS31, MRPS7, MRPS9, MRRF, MRTO4, MSH2, MSH6, MSN, MSR1, MT-CO2, MTA1, MTBP, MTDH, MTHFD1L, MTHFD2, MTIF2, MTPAP, MYADM, MYBBP1A, MYBPC3, MYCN, MYH10, MYH6, MYH9, MYL12B, MYL4, MYL6, MYLK, MYO18A, MYO5A, MYOF, MYOM1, N4BP2, NAA15, NAA50, NACA, NAP1L1, NAP1L4, NASP, NAT10, NCBP3, NCEH1, NCKAP1, NCLN, NCOA5, NCOR2, NDC1, NDC80, NDRG2, NDRG4, NDUFA10, NDUFA12, NDUFA6, NDUFA7, NDUFA9, NDUFS1, NDUFS3, NDUFV3, NEDD4, NEIL3, NEMF, NES, NFIB, NFRKB, NFX1, NFXL1, NGDN, NGRN, NHP2, NIFK, NIP7, NIPBL, NKAP, NKRF, NLRP2, NMD3, NME1, NMT1, NNT, NOA1, NOC2L, NOC3L, NOL10, NOL11, NOL6, NOL7, NOLC1, NOM1, NOMO1, NOP14, NOP16, NOP2, NOP53, NOP56, NOP58, NOP9, NOSIP, NPM1, NPM3, NR1I4, NSA2, NSD1, NSFL1C, NSUN4, NSUN5, NT5DC2, NTNG2, NTPCR, NUCB1, NUCKS1, NUDC, NUDT16L1, NUFIP2, NUMA1, NUP153, NUP155, NUP160, NUP205, NUP210, NUP42, NUP50, NUP54, NUP85, NUP88, NUP93, NUP98, NUSAP1, NVL, OAS3, OBSCN, OBSL1, OCIAD1, ODF2, OGDH, OLA1, ORC1, ORC2, ORC3, OTUD4, OXCT1, P4HB, PA2G4, PACSIN2, PAFAH1B1, PAK1IP1, PAN2, PARG, PARK7, PARP1, PARP12, PATZ1, PBRM1, PCED1B, PCGF1, PCGF2, PCID2, PCNP, PDAP1, PDCD11, PDCD6, PDCD6IP, PDHA1, PDIA3, PDIA4, PDIA6, PDK3, PDLIM3, PDLIM5, PDS5B, PDXDC1, PEBP1, PECAM1, PEG10, PELP1, PES1, PFKM, PFKP, PGK1, PGRMC2, PHAX, PHB1, PHB2, PHF20, PHF3, PHGDH, PHIP, PHLDB1, PICALM, PIGQ, PIGS, PINX1, PITPNA, PITRM1, PKM, PKP1, PKP2, PLCB3, PLEC, PLEK, PLEKHA7, PLRG1, PNISR, PNKP, POGLUT1, POGZ, POLL, POLR1A, POLR1C, POLR1E, POLR1F, POLR2E, POLR2J, POLR3H, POLRMT, POU5F1, PPAN, PPFIBP1, PPHLN1, PPIA, PPIB, PPIC, PPID, PPIF, PPP1CA, PPP1R10, PPP1R12A, PPP1R9B, PPP2R1B, PPWD1, PQBP1, PRC1, PRCC, PRDM2, PRDX1, PRDX2, PRDX4, PRDX6, PRKACA, PRKCI, PRKRIP1, PRPF19, PRR12, PRR3, PRRC2A, PRRC2B, PRRC2C, PRSS3, PSAP, PSMA5, PTCD1, PTCD2, PTCD3, PTDSS1, PTGES3, PTMS, PTPN6, PTRH2, PUM3, PURA, PURB, PURG, PUS7, PWP1, PWP2, PYCR2, PYGB, PYGM, PYM1, R3HCC1L, R3HDM1, R3HDM2, RAB11A, RAB14, RAB2B, RAB6A, RACK1, RAD18, RAD21, RAE1, RAI14, RAMAC, RAN, RANBP1, RANBP10, RANBP2, RANGAP1, RAP1GAP2, RARG, RARS1, RBBP5, RBBP6, RBBP7, RBM33, RBM34, RBPMS2, RCC2, RCL1, RDX, RECQL4, RER1, REXO4, RFC2, RFC3, RIF1, RIOK3, RNF138, RNF213, RNF214, RNMT, RNPEP, RPA1, RPF1, RPF2, RPL10, RPL10A, RPL10L, RPL11, RPL12, RPL13, RPL14, RPL15, RPL17, RPL18, RPL18A, RPL19, RPL21, RPL22, RPL22L1, RPL23, RPL23A, RPL24, RPL26, RPL27, RPL27A, RPL28, RPL3, RPL30, RPL31, RPL32, RPL34, RPL35, RPL36, RPL36AL, RPL38, RPL4, RPL5, RPL6, RPL7, RPL7A, RPL7L1, RPL8, RPL9, RPLP2, RPN1, RPN2, RPP30, RPRD1B, RPRD2, RPS10, RPS11, RPS12, RPS13, RPS14, RPS15, RPS15A, RPS16, RPS17, RPS18, RPS19, RPS19BP1, RPS2, RPS20, RPS21, RPS23, RPS24, RPS25, RPS26, RPS27A, RPS27L, RPS28, RPS3, RPS4X, RPS5, RPS6, RPS6KA3, RPS7, RPS8, RPS9, RPSA, RPUSD4, RRBP1, RREB1, RRP1, RRP12, RRP15, RRP1B, RRP36, RRP8, RRP9, RRS1, RSF1, RSL1D1, RSRC2, RTCB, RTF1, RTN4, RTP4, RUVBL1, RUVBL2, RYR2, S100A11, SAMD4A, SARNP, SCAF4, SCAPER, SCFD1, SCP2, SCYL1, SDAD1, SDC4, SDE2, SDHA, SDHC, SEC22B, SEC24C, SEC31A, SEC61A1, SEC61B, SEC62, SEC63, SECISBP2, SECISBP2L, SENP3, SERPINB5, SERPINB8, SERPINH1, SET, SF3B5, SF3B6, SFI1, SFN, SGF29, SH3BGRL, SH3KBP1, SHMT2, SHOC2, SIN3A, SINHCAF, SLBP, SLC25A11, SLC25A20, SLC25A3, SLC25A4, SLC25A5, SLC27A4, SLC2A3, SLC3A2, SLC4A2, SLC75A1, SLX9, SMARCA5, SMARCD1, SMARCD2, SMARCE1, SMC1A, SMC2, SMC3, SMC5, SMCHD1, SMG7, SMOC1, SMU1, SNCA, SNCG, SND1, SNIP1, SNTB1, SOD1, SORBS2, SORL1, SPAG7, SPAG9, SPATS2, SPATS2L, SPCS2, SPECC1L, SPP1, SPTAN1, SPTBN1, SPTLC2, SQSTM1, SRBD1, SRFBP1, SRP14, SRP68, SRPRA, SSBP1, SSR1, SSRP1, SSU72, ST13, STAP1, STAT3, STIP1, STMN1, STOML2, STXBP5, SUB1, SUCLG1, SUMO1, SUMO2, SUN1, SURF2, SURF6, SUZ12, SWAP70, SYNE2, SYNPO, SYNPO2, TACO1, TADA2B, TAF15, TAF4, TAF6, TAGLN, TAGLN2, TARS1, TARS2, TASOR, TATDN2, TAX1BP1, TBL2, TBL3, TCEA1, TCEA3, TCERG1, TCF25, TCOF1, TCP1, TDRD3, TDRD7, TEAD1, TEFM, TELO2, TENT4B, TES, TET1, TET2, TEX10, TEX2, TFB1M, TFB2M, TFE3, TFIP11, TFRC, TGM2, THOP1, THUMPD1, TIMM8B, TIMM9, TJP1, TJP2, TKT, TLE3, TLN1, TMA16, TMA7, TMCO1, TMED10, TMED9, TMEM209, TMEM214, TMPO, TMSB4X, TMX2, TNPO2, TNPO3, TNS1, TOGARAM1, TOP1, TOP2A, TOP3B, TOR1AIP1, TPD52L2, TPI1, TPM3, TPPP, TPPP3, TPR, TPRN, TPT1, TPX2, TRAP1, TRIM71, TRIP12, TRMT10A, TRMT10C, TRRAP, TRUB1, TRUB2, TSLIG3A, TSN, TSNAX, TST, TTC3, TUBA1C, TUBB, TUBB4B, TUBG1, TUT4, TUT7, TWF1, TWF2, TXLNA, TXN, TXNL1, UBA1, UBAP2, UBAP2L, UBE2D1, UBE2I, UBE2L3, UBE2M, UBE2N, UBL4A, UBTF, UFL1, UHRF1, UMPS, UNC45B, UNK, UNKL, UQCRC1, UQCRC2, URB1, URB2, USF2, USO1, USP10, USP14, USP24, USP3, USP36, USP42, USP5, USP54, USP9X, UTP11, UTP14A, UTP14C, UTP15, UTP18, UTP20, UTP23, UTP25, UTP3, UTP4, UTP6, VAPA, VAPB, VARS1, VASP, VCL, VCP, VDAC1, VDAC2, VDAC3, VMA22, VPS11, VPS35, VPS4B, VPS52, VRK2, VWA5A, WAPL, WDR1, WDR3, WDR33, WDR36, WDR43, WDR46, WDR75, WDR83, WIZ, XAB2, XPNPEP3, XPO5, XRN2, XTBD1, YARS1, YARS2, YBX2, YEATS4, YES1, YLPM1, YME1L1, YWHAB, YWHAE, YWHAG, YWHAH, YWHAQ, ZBTB11, ZBTB2, ZBTB7A, ZC3H10, ZC3H11A, ZC3H13, ZC3H15, ZC3H18, ZC3H4, ZC3H7A, ZC3H7B, ZC3H8, ZC3HAV1, ZCCHC17, ZCCHC24, ZCCHC3, ZCCHC9, ZDBF2, ZFC3H1, ZFR, ZHX2, ZKSCAN1, ZMYM4, ZMYND8, ZNF296, ZNFX1, ZNHIT6, ZSWIM1, ZSWIM8
Column: 41467_2022_29754_MOESM5_ESM.xlsx-RBPs-0610030E20RIK
Caption: A **1**  Supplementary Data 1

Paper: PMC9018773
